Paper: PMC10969338
Source: Rummagene, which extracts columns of genes from supplementary tables. Genes are given as human symbols even where the study used another organism, and not in the table's order.

Column: cimb-46-00153.nxml-Table_1-Gene
Genes (8): NF1, PIK3CA, EGFR, PDGFRA, ATRX, IDH1, PTEN, CDKN2A
